Paper: PMC3868160
Source: Rummagene, which extracts columns of genes from supplementary tables. Genes are given as human symbols even where the study used another organism, and not in the table's order.

Column: ncomms3852-s1.pdf-10-p-CREB
Caption: Supplementary InformationSupplementary Figures S1-S14 and Supplementary Table S1
Genes (5): CREB1 NGF BDNF GAPDH GAP43
